Source: Rummagene, which extracts columns of genes from supplementary tables. Genes are given as human symbols even where the study used another organism, and not in the table's order.

Genes (15): PTEN POMP IFNGR2 ADAR C4B CFI TNFRSF11A COL5A2 NOTCH3 C5 AP3B1 CORO1A NCF1 IKBKG VPS13B
Column: pone.0181874.s006.xlsx-additional_file_5-Gene
Caption: **S4 Table**  list of targeted regions with coverage less than 30x.(XLSX)  Click here for additional data file

Genes (5): DCLRE1C GSN ADAR TGFBR1 NCF2
Column: pone.0181874.s007.docx-0-Gene
Caption: **S5 Table**  list of captured regions with more baits added to improve coverage.(DOCX)  Click here for additional data file

Genes (78): NLRP12 CFP TGFB2 SLC29A3 SKIC2 CYBA PLCG2 STING1 GSN MYH11 UNC13D STXBP2 TGFBR1 DOCK8 ADA2 IL10RA RNF213 C8B LYST TGFBR2 ITGB2 MEFV MYLK APOA4 DNASE1L3 CFHR5 CFH IL10RB PRF1 FGA NCF1 STK4 LPIN2 IL1RN WDR1 MVK C1QC TNFRSF1A AP3B1 PLOD1 SERPING1 VPS13B TRAP1 C3 HFE LRBA BMPR2 CFI MASP2 WAS GLA C2 COL7A1 NLRC4 NOTCH1 COL4A1 NOD2 RET FBN2 NOTCH3 PIK3CD DNASE1 HPS4 FBN1 ACP5 CTC1 FOXP3 COL5A1 COL3A1 CBS C6 PIK3R1 NCF2 TTR C8A SLC37A4 SKIC3 HPS1
Column: pone.0181874.s008.docx-0-Gene
Caption: **S6**  Clinical features and genetic variants identified in patients with variants of unknown significant.(DOCX)  Click here for additional data file

Genes (113): FOXP3 C1QA TRNT1 TNFRSF1A LYN NRAS WAS C4A C8B STXBP2 IKBKG CST3 FERMT1 PRF1 TGFBR2 CFP TRAP1 TREX1 C1QC CBS CASP10 MASP2 LPIN2 TGFBR1 CYBA COL4A1 RNASEH2A PIK3R1 APOA1 C8A CD40LG ACTA2 HPS6 WDR1 ACP5 NCF1 COL3A1 RET IL10RA STING1 C9 HPS1 CFI GLA GUCY2C C2 GSN PSMB8 C7 PSTPIP1 SLC37A4 BMPR2 C1R PRKCD RNASEH2B SAMHD1 ADA2 IL10 IL2RA TTR NLRP12 NLRP3 FBN1 APOA2 DCLRE1C NCF4 ADAR C3 NOTCH3 BTK PLCG2 CFH CASP8 MBL2 AICDA HTRA1 FGA LRBA SH2D1A SLC29A3 DNASE1L3 IL36RN G6PC3 PTEN UNC13D SKIC2 ADAM17 HPS4 SERPING1 NOD2 MEFV FAS RBCK1 NCF2 FASLG DOCK8 C5 COL7A1 STX11 SKIC3 RNASEH2C ITGB2 IL10RB CFHR5 LYZ SLC2A10 C1QB DNASE1 CYBB MVK C6 ICOS IL1RN
Column: pone.0181874.s003.xlsx-VIP1_gene_list-hgnc_Symbol
Caption: **S1 Table**  detailed information for VIP1 genes.(XLSX)  Click here for additional data file

Genes (166): C8A C1QC XIAP DNASE2 CORO1A FAS CST3 MBL2 CTC1 LRBA PLOD1 POMP MYLK ADAM17 APOC3 CFHR5 TNFRSF11A PSMB4 AP1S3 LYN DNASE1L3 CYBA GLA GUCY2C APOE TNFAIP3 TREX1 SLC37A4 TRAP1 NOTCH3 B2M NLRC4 PTEN TTR SAA2 IL10RA LYZ BTK C1QB SAMHD1 PYCARD DNASE1 CFP HTRA1 CD40LG FASLG CTPS1 STING1 NLRP6 SH2D1A COL5A2 MAGT1 C9 C5 RNASEH2C G6PC3 SAA1 CBS RBCK1 MEFV RNASEH2B IL10 HPS1 WAS C1QA ELN PRKCD C1R SLC2A10 PIK3CD CASP8 APOA2 GUCY1A1 C8B AICDA CFH RET C3 IKBKG MVK CARD14 RNASEH2A NLRP12 RNF213 COL5A1 STK4 NCF1 HPS6 ICOS NF1 RAB27A FGA PRKG1 SMAD4 CASP10 IL36RN UNC13D PSTPIP1 ACTA2 NOTCH1 TGFB2 TRNT1 NCF2 CFI PIK3R1 GSN NLRP7 LYST DOCK8 IFNGR2 CYBB DCLRE1C IL1RN IL10RB NCF4 COL4A1 ADAR TGFBR2 APOA4 IL2RA FBN2 STXBP2 HPS4 PSMB8 FERMT1 PRF1 HFE SERPING1 PLCG2 NRAS SAA4 C7 SKI APOA1 C6 AP3B1 C2 SH3BP2 RHOD TGFBR1 LPIN2 WDR1 SMAD3 FBN1 STX11 C4A PSMA3 TNFRSF1A CBL NOD2 SKIC3 ITGB2 IFNGR1 COL3A1 MYH11 PSMB9 SKIC2 VPS13B ADA2 NLRP3 FOXP3 COL7A1 BMPR2 SLC29A3 MASP2 ACP5
Column: pone.0181874.s004.xlsx-VIP2_gene_list-hgnc_Symbol
Caption: region of UNC13D, to give a final list of 166 genes (Table 1; see **S2 Table**)  detailed information for VIP2 genes.(XLSX)  Click here for additional data file

Paper: PMC5531484
